Paper: PMC13655164
Source: Rummagene, which extracts columns of genes from supplementary tables. Genes are given as human symbols even where the study used another organism, and not in the table's order.

Column: 41467_2026_77690_MOESM1_ESM.pdf-21-Human_homolog
Genes (22): DNAJC30, EFHD1, DNAJC15, MCU, GHITM, SMDT1, IMMT, OPA1, TIMM8B, IMMP2L, AFG1L, CHCHD1, MICU2, ATAD3A, PAM16, PRKACA, MICOS10, CHCHD3, LETM1, IMMP1L, SLC25A40, AGK

Column: 41467_2026_77690_MOESM1_ESM.pdf-21-Human_homolog_1
Genes (19): RMND1, UQCRC1, CCDC51, SLC25A53, ADCK2, MIMS1, FAM162A, TIMM10B, UQCRC2, MICOS13, MICU1, TIMM44, TIMM17A, TIMM23, STOML2, TIMM13, YME1L1, SLC25A27, AIFM1
